Source: Rummagene, which extracts columns of genes from supplementary tables. Genes are given as human symbols even where the study used another organism, and not in the table's order.

Genes (6): GSDMB, GSDMA, GSDMD, GSDME, PJVK, GSDMC
Column: jcav15p1966.nxml-Table_1-Gene_symbol

Paper: PMC10905399
